Source: Rummagene, which extracts columns of genes from supplementary tables. Genes are given as human symbols even where the study used another organism, and not in the table's order.

Genes (984): IL3RA, SUGT1, GTSF1, EPN1, KLHL32, MTSS1, RNF130, OTX2, ESCO2, CBX2, ERBB4, ZNF571, CLSTN3, SPR, PLAGL1, SGPL1, DOC2B, LMBRD2, SUSD6, HSPA12B, KATNAL1, ZNF652, H1-0, NPC1, RAX2, TRAM2, NHERF1, C1orf226, MINDY4B, PORCN, CIRSR, PLEKHG3, DNAI7, TMEM60, DCLK2, CASP2, ATXN2L, SHISA8, NHLRC2, PPP3CA, HDGF, WEE2, SLC7A11, SSBP3, GCLM, CCDC6, FHIP1B, DPF2, AIMP2, FAM228A, TUBA4A, ZNF746, NME7, HERPUD2, CAMTA2, TNFSF12-TNFSF13, CRTC1, SLC35G1, WBP2, CETN3, SMIM14, ZDHHC18, RGS16, RERE, GAREM2, ZSCAN21, NUB1, SOX30, SH2D4A, XYLT1, ATF6, PPT2, FAM120B, ZNF445, TMEM150A, TET3, AK9, VGLL4, EIF2AK2, BICRA, PNPLA2, MIER2, LZTS2, ADPGK, KIF7, OR51E1, IGFBPL1, BCLAF3, GIGYF1, HMG20A, NTRK3, MXD4, PSIP1, TCF7, MFHAS1, SRXN1, USF2, TUBB8B, CUX1, IMPA1, SACM1L, ANKLE2, SH3GLB1, PAPSS1, C1orf74, AGK, SLC45A3, PROSER1, MORF4L1, PAXIP1, ELMO2, STAU2, RBMX2, ZNF761, PDE7A, GEM, CRIPTO, HSF5, JAG1, SEC22C, ZNF799, STK4, FAM13A, SLC12A5, RMC1, INTS9, PLEKHG1, GDF9, DAB1, CCZ1B, ZNF618, PREPL, NIPA1, MOCS1, LMO7, TMCC2, ABHD16A, HOXA7, FNDC3B, ATP2C2, PDZD7, MECP2, SVIP, ZNF222, MICAL2, NOC3L, HMGXB4, CHAC1, WDR41, PGCKA1, UNC13C, BCL2L10, CREB3L2, TDRD1, PHEX, IRF8, FBXO34, MLLT11, LIMD1, FAM199X, TROAP, ZNF721, DCAF1, SLC19A2, ZAR1, THRA, TAMM41, CILK1, ANKS1A, ZNF362, C7orf25, GARRE1, NR2E1, ADD2, GPR137B, CR2, DLG2, CYB5D1, MTUS1, MARCHF4, ARHGAP39, PLEKHF2, REXO2, PDLIM2, RASSF3, HIP1, PCGF1, BRD3, RHBDF2, DOP1A, PRIM2, USP45, ADO, HIC2, PCDH11X, NXPH1, KDM6B, RABL6, TMED4, TNFSF13, DENND11, NEMP1, EBF2, CDC5L, MOB3B, SLC8A2, DRC9, RRAS2, NOSTRIN, IRAG1, PLXNC1, RIOX2, BRD1, RLIG1, RNF157, SAMD4A, GLRX, GNPDA2, PRKACA, OOSP4A, ZNF229, IER2, TMBIM1, MYH7B, CALM1, YBX2, CENPS, IGF2BP3, CCNI2, UCHL5, PLS1, TFAP2B, TUBB8, OLIG1, GRAMD4, CAMSAP3, ZNF160, ADAM19, MTMR3, IGSF3, UHRF1, CRYBG1, USP44, FAM167A, PRDM16, SKI, CLEC10A, NCK2, ITPR1, ZBTB33, KMT2B, CENPS-CORT, SYTL2, CASC3, KCNQ1, HAS3, DAAM2, KANK2, SPINDOC, VWA5A, MAT1A, RND1, STX2, ANXA7, MNT, SH3KBP1, ZNF420, KIFBP, ACCSL, GNPTG, TCAF1, NLRP4, ZNF395, GSK3A, IRF2BPL, CRY1, THSD7A, TRIM62, SKP2, THAP8, CLDN12, ELF1, XRN1, SLC1A5, UBE2H, PEBP1, BRCA1, REPIN1, MNAT1, SUV39H2, RPH3A, UBE2D2, ERCC6, BMP6, OGFOD1, IGDCC3, REC114, TFE3, HSPA1L, BANP, CSTB, CHD4, SLC6A9, LIMK1, C12orf75, YPEL1, SNAP29, SMYD4, DARS1, ACTN1, TOM1L1, VPS72, CLDN18, ARL4C, TNRC6B, TAX1BP1, C2orf76, KATNA1, SUPT20H, C1orf210, EPRS1, ATP2B4, BRI3BP, ADRA2B, ZSWIM4, GCH1, NEK1, POLB, HRH2, DLG3, ACE2, KIT, SLC29A1, AMFR, TOX, FTCD, MLLT1, PRELID2, CEP152, ACTR2, DEPDC7, PSMA4, NSL1, MTF2, ZBTB45, NHSL3, UBE2Q2, SUCO, ADAR, LRRC8E, PARP16, CAMK1D, RNF122, GNG12, NPM2, TSG101, C3orf38, CLCN5, TPRG1, CCDC22, EFHD1, GNPDA1, ITM2C, ATP7B, PHC2, DNAH11, SPSB1, LRCH1, USP53, RIOK1, ZC3H7A, ZNF529, MINDY3, LDLR, IPO8, MEX3D, LRRN4, SLCO3A1, ZBTB8B, LDLRAP1, CHAMP1, UFL1, LOC102723553, KDM6A, IRGM, KLHL20, SPDYC, SMAD1, DIRAS3, KIAA1671, MEAF6, GKAP1, BTBD9, FGFR1, ISOC1, SLCO4A1, UNKL, DAAM1, AKAP1, PRDM10, TECTA, RHOT1, SPIN3, DUSP7, NEDD1, FARP1, STARD3NL, LRATD2, TMEM169, PARD6G, LSM14B, CAST, KIF26B, CENPK, MISO1, SYNJ2BP, QSOX2, PLCB1, FBXO27, PPIP5K2, THRB, TCFL5, ESRP1, ADAMTS2, KMT2D, TAF1A, MYOCOS, FBXL7, YEATS4, USP35, OTUD3, LSM11, GPR37, PWP1, TLE2, MED25, RFESD, DLGAP2, GAS7, HHEX, GAB2, ZBTB39, CLMN, SKOR1, ZBTB49, TAFA4, IRAK1BP1, ZNF280C, ZNF419, TOB1, KCNK9, ZBTB7C, MAP6D1, JARID2, NFKBIA, STK38, TRIM32, CBLN4, DLG1, STK16, CBFA2T3, SCAMP1, SACK1E, GPLD1, ZCWPW1, TPD52, MACROH2A2, LRRC17, ACVR1B, MAEL, PAQR7, NANOS1, MRPL42, DVL3, LRP1B, PXK, PPP1CB, FRMD3, TUBG1, BARX2, SYSRN, PIGU, ETFA, NKX3-1, ZNF404, CCNB2, DYNC1I2, CBY1, TMEM229B, ELAVL2, EXOC3L2, TRIM8, ZNF587B, MTIF3, DHCR7, FAM184B, TIAM1, ZNF677, GRB7, WDR70, FAM220A, ACVR2B, SCAPER, MYLIP, USP13, ETAA1, NKD2, CDH5, CGN, CKS1B, SLC25A42, PINX1, LEF1, PLIN5, ITPK1, SLC48A1, MAP2K1, TMEM14B, SOHLH2, FRA10AC1, GSE1, PCMTD1, KLHL26, ZBTB16, FAM193A, PRR23E, BCAS4, RNF187, EMILIN2, ZSWIM3, MAP2K7, SMARCC2, CNN3, SH3BP5, CCBE1, TADA2A, WWOX, PALLD, TMEM200A, BICC1, ZSCAN29, SLC6A11, NHSL1, SMPD3, FHOD3, CHMP3, BUB1B, JMY, RABGAP1, ATXN1, IGSF11, SYNM, HUNK, HVCN1, ZIM2, RBL2, MTRFR, GNA12, SFMBT1, TRIM77, DDX4, RSPO2, LHX8, FURIN, BTG4, CUL5, FAM161A, ZFP36, RALA, WLS, ZC2HC1B, ZNF664, CUX2, ABCC1, SHD, PRRC1, FNBP1L, HCN4, ING3, TRIM11, SKAP2, AOAH, TMEM97, ZNF181, TICRR, BAIAP2, NUMB, ZNF235, CCDC77, PLEKHA1, TCTN3, CERS2, OTUD7B, GAS2L3, SUSD3, C10orf95, FDFT1, TAPT1, PPP1R3D, ARMC10, PIK3C2B, DLGAP5, TBCEL, CAMLG, DIRAS2, SHROOM2, CREB5, TMEM132B, TRIM6-TRIM34, FAM219A, CHEK1, MRPS31, LRFN1, IGSF9, TP53INP2, TBC1D2B, TOGARAM2, GRIK4, TCF3, TGM7, VIL1, ADH5, AURKA, ASTN2, MACO1, MCTP1, AMPD3, NUF2, ZFHX3, KIF3A, NLRP2, NLRP9, CDH3, CTTN, COL22A1, SYT1, C5orf34, TTC5, DROSHA, SAYSD1, SLC15A4, RPA1, PNPLA4, WFDC2, PPFIA1, MOCS2, E2F1, FSTL4, GRTP1, RAB3GAP1, TENT4A, TDRP, SYNJ2, CYB5A, NACC1, TMEM131L, PLPP6, KPNA7, PCNX4, ZNF155, CDS1, ELK3, DPF1, POLR3G, ASXL3, KCNJ12, ARL13B, MB21D2, CD36, CYP20A1, DMRTB1, ASF1A, HERC6, SELENON, EZR, CRYZ, RIPOR3, LRRTM4, TEX9, ZNF227, TUBA4B, IL17RA, SLC75A1, TPK1, SIGLEC10, SYTL3, CMTM4, ZNF747, DRC11, PGPEP1, MAPK7, DNMT1, ALAS1, FSAF1, DDX11, TMX4, HAPLN3, BACH1, SEPTIN9, LIMA1, WWC2, BCORL1, ATP2B1, CWF19L2, SMAD3, SLC12A8, AGPAT3, BDH2, HSP90B1, RBM46, SUGCT, CAPN7, SMIM10L3, TCHP, IFNAR2, ZNF835, SASS6, SENP8, RGMA, TYW3, IWS1, FADS3, DCAF5, ADD3, FRMD4A, NLRP11, TRIM6, BOD1, PATL2, RNF38, TMEM171, FSCN3, FBLN7, NCKAP5L, EBAG9, CPEB1, WIPF2, MED20, ATP1B1, CAPZA1, ZFAND2A, THOC2, LDLRAD3, FN1, EPSTI1, SEC14L6, GALNT3, PON2, LEPROT, TBC1D10B, SSTR3, ZC3H8, PDCD5, CPSF2, ZAR1L, ZNF641, WASF2, TAFA5, KCMF1, MARCHF1, LRRC8B, GGCT, B3GALNT1, HEXB, ATXN7L3B, UACA, HPF1, LAMB1, CFAP92, OFD1, TMED8, DUSP19, MEN1, MMAA, CDC7, AMBRA1, PARP1, PHF21A, NCAPH, CCNP, USP2, SRGAP1, PRR15, CCDC15, CSRP1, HENMT1, TENT5C, GTPBP10, HAUS5, MIXL1, VEZF1, NHLRC3, DCAF7, PYCR2, DCT, CCNB3, SMC6, HAP1, CMTR1, ENTREP1, SLC39A14, NUP37, SCAP, UGP2, MGAT5B, COMMD10, CCDC39, PJA2, TMEM43, ZMYM3, FBXO25, IQCE, BARD1, DCDC2, TUBG2, TXNDC5, NTRK2, C5orf58, PPP2R5C, CD55, SYCP2, TMCC1, DAZL, DNMT3B, SLC5A11, ARHGAP18, FOXK1, STRBP, FIP1L1, GEMIN5, MYZAP, MXD1, FNTB, TMEM123, SAXO1, UPB1, MEPCE, CDC45, PRKAR2A, SYT16, ZNF337, RADIL, CEP104, TMEM74, PVR, TSTD2, ROBO3, CCZ1, IP6K1, TTYH2, MICOS10, RCCD1, CCDC25, COPS8, ABCC4, WWC3, CEP295, TAB1, F8A3, COL18A1, MRE11, XKR8, SYTL4, TAF4, PARP12, EZHIP, CCNJ, MAPK4, FMO2, PLEKHA7, GTF2H2C, DAZAP1, AKTIP, PHACTR3, GSDME, DGCR8, FGF14, FBXO43, BMP15, ASAP2, ASPM, TSPAN5, CFAP96, IGFLR1, KLF2, NUDT16, ZNF483, MYPOP, TLN2, CXXC4, SLC43A3, ERAP1, EI24, EEF2K, LMTK1, ELOVL4, NAA30, RUNX1T1, MPP2, LMBRD1, VPS37A, SLC49A4, LARP7, ZNF662, RSU1, ATF5, GNA14, PPIL4, PALB2, DNAAF4, EPC1, PTPN5, SNAPIN, GOLGA7, ABTB2, CD164, ZNF609, PRC1, ZNF215, CEP162, IRF6, SLC39A10, NFXL1, ALDH5A1, ZCCHC2, EIF2AK1, NOS1AP, SCLY, THBS4, RGS2, EBLN1, UBR2, PCDH11Y, YES1, CNOT11, NSUN6, CCM2L, SAMD1, SPG21, FAM174B, DCLRE1A, LARP1, DEDD2, HSPBAP1, KIAA0930, TMEM51, TCF7L1, BPGM, CABLES2, TAFA2, ORC5, PLEKHA4, PTPRH, GINS2, WDR53, STX16, ZHX3, ZNF22, RNF14, TRMT11, AGFG2, PIK3CD, INPP4B, ARMC2, GTSE1, LAGE3, REXO1, ADAMTS9, TMEM109, PRR12, LIPE, AMOT, SCML1, CCDC127, TSPAN18, FAM110A, PTN, TMEM268, EMX1, RTL10, TECPR2, PIAS4, PCID2, DNAAF5
Column: pbio.3001682.s003.xlsx-deseq_MZT_dn-Ensembl_Gene_ID_or_TE_ID
Caption: **S3A Fig**  All differentially regulated MZT genes, including gene rankings for GSEA plots.(XLSX)  Click here for additional data file

Genes (984): FIP1L1, CABLES2, TCFL5, PRELID2, FSCN3, NR2E1, YPEL1, GNPDA2, DUSP7, FNTB, ZSWIM4, ZCWPW1, SELENON, CCBE1, EPSTI1, GCH1, HUNK, TMED8, TMEM43, TIAM1, CEP152, KDM6B, ELOVL4, THSD7A, NEDD1, ZNF662, PHF21A, NME7, PLEKHG1, HPF1, STK38, MPP2, NAA30, AURKA, AMFR, MRPL42, ATXN1, MAT1A, ZNF483, CDC5L, C10orf95, CCDC25, ZNF618, PDZD7, UBR2, ZBTB49, IRF2BPL, CENPS-CORT, DRC11, SOHLH2, OTUD3, TMEM123, MECP2, LSM14B, TAFA5, VWA5A, LRRC8E, COL18A1, ERBB4, CASC3, TMEM14B, JMY, CUX1, ORC5, CAMLG, FSAF1, SUV39H2, NUDT16, TET3, CNN3, SKP2, LMO7, CLCN5, CLEC10A, RNF130, ITPK1, BRD3, DCDC2, NCK2, SUSD6, SOX30, PRR15, PGPEP1, FRMD3, PROSER1, GAS7, ASXL3, PLEKHA7, GNA12, BANP, B3GALNT1, WDR70, CCDC15, DAZL, TMX4, AKTIP, MED20, IGSF11, OFD1, PRIM2, TCF7L1, GIGYF1, MICAL2, ETAA1, TLN2, ESRP1, IRF6, NHLRC3, EMX1, RRAS2, OTUD7B, ZC3H7A, ZNF799, DDX4, PAQR7, TLE2, RPH3A, KATNA1, IPO8, ZNF587B, WWC3, USF2, PYCR2, DNAAF5, TAMM41, IP6K1, ZNF222, LEPROT, C12orf75, ZNF181, PALB2, CD55, TCAF1, CEP162, CNOT11, RUNX1T1, AGPAT3, MAPK4, YEATS4, LMBRD2, WEE2, TMED4, MEPCE, DRC9, NUMB, PRKACA, LIMD1, NACC1, SUGCT, PDCD5, TMEM171, ZHX3, XRN1, RABL6, HENMT1, ZFP36, SACK1E, GAREM2, NHSL3, FBLN7, IGDCC3, REC114, PINX1, REPIN1, EEF2K, PHACTR3, CASP2, ADAM19, PRKAR2A, UBE2Q2, GGCT, DIRAS3, SLC45A3, TP53INP2, SAMD1, TNFSF13, LRRN4, PIAS4, CYB5A, PCNX4, MYZAP, GKAP1, MTMR3, GNPTG, WWC2, DMRTB1, NKD2, TEX9, MNAT1, C1orf226, SLCO4A1, CHMP3, ATXN2L, ZNF641, MLLT11, SAYSD1, ADH5, SFMBT1, TUBA4B, GRAMD4, LRCH1, NUP37, SMPD3, MYPOP, TAPT1, INPP4B, HIC2, CAPN7, CAPZA1, EXOC3L2, DAZAP1, CLSTN3, ATP1B1, PLEKHF2, BOD1, PARD6G, CCNP, NUB1, PPP1R3D, BRCA1, MEX3D, ATXN7L3B, BMP15, CERS2, CCZ1B, SNAP29, ASTN2, PLEKHA1, CBFA2T3, FAM161A, TGM7, TCF7, GSDME, STK4, DUSP19, ZNF404, GTPBP10, MYLIP, TECPR2, TENT5C, LDLRAD3, ACVR2B, SAMD4A, ITM2C, FGFR1, BTG4, KIF26B, CYB5D1, SPIN3, GRB7, MFHAS1, MAP2K1, HRH2, TOM1L1, IRAG1, ZNF362, CBLN4, ZNF529, ZNF227, CSRP1, JAG1, UNKL, FARP1, RSU1, CWF19L2, EPC1, ACTN1, POLR3G, THBS4, USP13, GPR37, ENTREP1, CHN2, WDR41, SMAD1, OTX2, ALAS1, PARP12, RND1, ZNF609, NHLRC2, SCAP, CDH3, SLC29A1, FAM193A, MTUS1, PHC2, PATL2, ZIM2, CTTN, SRXN1, ITPR1, USP35, ACVR1B, USP45, TNRC6B, CMTM4, DAB1, CCNB2, SYCP2, SMC6, AIMP2, TNFSF12-TNFSF13, SLC43A3, RIOX2, CXXC4, PCID2, RADIL, RPA1, ELK3, RBMX2, PVR, TUBB8B, PARP16, CSTB, KIAA1671, TMEM268, MACROH2A2, FBXO34, MORF4L1, H1-0, TMCC2, CEP104, ATP7B, VPS72, ZSCAN29, CRTC1, PDLIM2, SENP8, CFAP96, MINDY3, CREB5, EPRS1, HEXB, REXO2, ZNF229, CCNJ, ZNF419, ASAP2, WBP2, DCLK2, HHEX, UFL1, IER2, ATF5, ERCC6, SIGLEC10, PRR23E, COMMD10, ZNF395, PIGU, MYOCOS, SPG21, JARID2, IL17RA, GOLGA7, GINS2, RBM46, DCT, TAFA2, FRMD4A, NTRK2, CUL5, SMYD4, TMEM60, TMEM169, KDM6A, RIPOR3, LZTS2, SMARCC2, LMBRD1, DVL3, AKAP1, MINDY4B, SSTR3, GTF2H2C, RIOK1, OOSP4A, ZNF155, MLLT1, ELMO2, GNA14, PIK3C2B, TRIM77, FBXO43, SCLY, TDRP, HERPUD2, RBL2, ZNF652, PRDM16, SLC39A14, GLRX, MTRFR, GTSF1, STAU2, SYTL2, PEBP1, ADAR, DLG1, ZNF761, PRR12, ARMC10, CHEK1, DAAM2, TSTD2, USP2, CMTR1, NBL1, PNPLA4, GALNT3, TICRR, ZNF22, COL22A1, UGP2, EBAG9, HDGF, NLRP11, FNBP1L, SPDYC, FGF14, F8A1, LRFN1, ZBTB39, MYH7B, TUBG1, AGFG2, EIF2AK1, KLHL32, THAP8, PLIN5, ATP2B4, KPNA7, LDLR, UCHL5, WDR53, ADD2, ZAR1L, FHOD3, CFAP92, TUBG2, SKOR1, CD164, HSPA1L, ARL4C, BRD1, GRIK4, FAM228A, C5orf34, KLHL20, AK9, BICC1, EZHIP, STK16, SLC6A9, SLC49A4, CAMTA2, USP53, CGN, ELF1, PPIP5K2, RHBDF2, VGLL4, DLGAP5, CRIPTO, IGF2BP3, FAM120B, FAM174B, TOGARAM2, PARP1, TMBIM1, CBY1, ZSCAN21, RNF157, PREPL, LARP1, PAPSS1, BACH1, GSK3A, BCLAF3, HCN4, PPFIA1, ARL13B, NPC1, C1orf210, USP44, MIXL1, DNAH11, ZMYM3, CDH5, MGAT5B, HMG20A, IQCE, ZBTB45, WIPF2, NLRP9, DCLRE1A, DGCR8, KLF2, TMEM132B, RSPO2, TENT4A, KIF7, DCAF7, BPGM, PRRC1, DLGAP2, RNF38, PLAGL1, KIAA0930, SLCO3A1, CPSF2, PSMA4, IGFLR1, GSE1, TRIM6, SLC35G1, CLMN, WASF2, SYNM, MAEL, SYNJ2BP, MTIF3, CRYZ, TBCEL, KCMF1, RMC1, FTCD, EI24, GNPDA1, ZNF664, EPN1, MCTP1, OR51E1, LAGE3, KMT2B, PSIP1, THRA, ALDH5A1, MRPS31, ADD3, TMEM74, ACTR2, NIPA1, PON2, CHAC1, TMCC1, TOX, UNC13C, PHEX, FURIN, ZC3H8, CYP20A1, TCHP, FN1, HAUS5, LARP7, NTRK3, ANXA7, ATP2B1, SHD, SLC19A2, FMO2, DNMT3B, HSP90B1, ZNF747, ZBTB16, GDF9, TBC1D2B, SMIM14, TROAP, C2orf76, SAXO1, ELAVL2, ANKLE2, ATP2C2, CCDC6, SACM1L, MOB3B, PCGF1, ISOC1, PTPN5, PLXNC1, LMTK1, ETFA, PAXIP1, RNF187, IFNAR2, UBE2H, BMP6, CHAMP1, NLRP2, NFXL1, BAIAP2, TFE3, SH3GLB1, PCDH11Y, CETN3, RGS16, PNPLA2, CCDC39, SEC22C, XYLT1, ARHGAP18, ZNF835, ADRA2B, SLC75A1, KIT, SLC1A5, INTS9, MAP6D1, LRATD2, CUX2, TSPAN18, CCNI2, CBX2, EMILIN2, IRGM, STRBP, RERE, NKX3-1, MOCS1, ESCO2, PLEKHG3, HOXA7, OLIG1, ZC2HC1B, SRGAP1, SYTL3, AOAH, PLEKHA4, WFDC2, LRRTM4, DROSHA, PJA2, ZNF420, TPRG1, LIMK1, SSBP3, TRIM11, RCCD1, HAP1, TUBA4A, TAFA4, IL3RA, TRAM2, IRF8, HSPA12B, KCNJ12, LRP1B, DNMT1, TECTA, TMEM229B, ZNF721, CIRSR, ACCSL, UBE2D2, SHISA8, ZNF445, SLC6A11, RAX2, ZNF571, PORCN, OGFOD1, RNF122, TRMT11, MTF2, ZNF746, BARX2, SYTL4, C5orf58, REXO1, TTC5, PPP1CB, PDE7A, E2F1, KIFBP, BICRA, LIMA1, HIP1, ZBTB33, CDC7, NEMP1, SNAPIN, SASS6, PPIL4, DEPDC7, SYSRN, TAB1, TFAP2B, DYNC1I2, PRDM10, FADS3, TCF3, AGK, MISO1, ZNF160, CLDN18, CILK1, C1orf74, SYT1, DDX11, NSUN6, BCAS4, THOC2, PPP2R5C, SUSD3, C3orf38, ASF1A, MXD4, ADO, ZNF235, GEM, CAMSAP3, MTSS1, ZNF215, PIK3CD, CREB3L2, ZNF337, VEZF1, GNG12, CHD4, DAAM1, FAM13A, NPM2, NOS1AP, BCL2L10, SLC12A8, CENPK, IGSF9, MEN1, ABHD16A, TAF4, ANKS1A, TAX1BP1, ZCCHC2, FAM184B, SLC15A4, SPINDOC, PTPRH, NHERF1, FAM199X, FAM110A, VIL1, GTSE1, HSPBAP1, STARD3NL, SEC14L6, RAB3GAP1, FAM220A, PPP3CA, ACE2, MRE11, DPF2, KANK2, KCNQ1, MEAF6, BDH2, SLC48A1, RFESD, YBX2, TAF1A, FNDC3B, HMGXB4, MAP2K7, AMOT, C7orf25, EBF2, ZFHX3, NHSL1, EIF2AK2, CENPS, SLC5A11, TCTN3, CCM2L, DNAAF4, ABCC4, SPR, NOSTRIN, CDC45, RLIG1, GAS2L3, CCDC127, PLS1, SUGT1, SYT16, GPR137B, TSG101, TSPAN5, DCAF1, LDLRAP1, CAST, WWOX, EBLN1, ZBTB8B, TMEM51, GRTP1, SLC8A2, THRB, DIRAS2, TRIM32, VPS37A, LEF1, SLC12A5, ZAR1, DOC2B, RHOT1, ARHGAP39, DPF1, PALLD, WLS, LRRC17, DLG2, ABCC1, TOB1, FAM219A, MED25, SCAPER, DOP1A, SLC7A11, NXPH1, MB21D2, POLB, TYW3, NOC3L, CRY1, PXK, EZR, SLC39A10, AMPD3, UACA, CRYBG1, IGSF3, IWS1, HAPLN3, PWP1, PAK6, RGMA, ATF6, SVIP, ZBTB7C, RASSF3, TRIM8, PCDH11X, ADPGK, KIF3A, TRIM6-TRIM34, RABGAP1, NSL1, CCDC22, DENND11, BCORL1, NEK1, F8A3, TPD52, IMPA1, CCDC77, NLRP4, COPS8, FOXK1, TMEM97, IGFBPL1, EFHD1, PCMTD1, GAB2, ZNF677, AMBRA1, PPT2, PGCKA1, LIPE, KCNK9, SKI, CALM1, BRI3BP, SPSB1, SCML1, FDFT1, UPB1, ASPM, UHRF1, TMEM200A, HSF5, BUB1B, XKR8, NFKBIA, LRRC8B, HAS3, SH3BP5, CCNB3, ADAMTS9, MXD1, NCAPH, MNT, ROBO3, CLDN12, TDRD1, KATNAL1, DNAI7, SYNJ2, ERAP1, BARD1, CEP295, CR2, GPLD1, ADAMTS2, TBC1D10B, SH2D4A, SH3KBP1, ABTB2, CKS1B, DLG3, FBXL7, TPK1, DEDD2, MACO1, LAMB1, TUBB8, DHCR7, KMT2D, KLHL26, FSTL4, SLC25A42, FAM167A, SUCO, CAMK1D, TTYH2, SCAMP1, SUPT20H, HERC6, GCLM, PLPP6, TMEM109, RNF14, TXNDC5, NANOS1, IRAK1BP1, MAPK7, PRC1, SEPTIN9, ING3, TADA2A, FBXO25, HVCN1, FHIP1B, NUF2, GEMIN5, STX16, SMAD3, MMAA, STX2, PTN, LSM11, RTL10, CPEB1, SKAP2, MOCS2, SGPL1, ZFAND2A, NCKAP5L, TMEM131L, CD36, YES1, ARMC2, ZSWIM3, ZDHHC18, ZNF280C, BTBD9, FRA10AC1, CDS1, FBXO27, RGS2, TRIM62, SHROOM2, QSOX2, GARRE1, TMEM150A, PLCB1, LHX8, DARS1, RALA, CCZ1, MICOS10, MIER2, DCAF5
Column: pbio.3001682.s003.xlsx-deseq_MZT_dn-Gene_Symbol
Caption: **S3A Fig**  All differentially regulated MZT genes, including gene rankings for GSEA plots.(XLSX)  Click here for additional data file

Genes (53): RPL23A, RPL31, RPL19, RPL26, RPLP1, RPL14, RPL8, RPL27A, RPL12, RPL22, RPL29, RPL36, RPL9, RPL10L, RPL18, RPL27, RPL34, RPL32, RPL28, RPL41, RPL3, RPL39, RPL30, RPL21, RPL5, RPL7A, RPL26L1, RPL7L1, RPL23, RPL37A, RPL39L, RPL6, RPL35A, RPLP2, RPL24, RPL3L, RPL22L1, RPL37, RPL38, RPL15, RPL4, RPL13, RPL7, RPL36AL, RPL35, RPL36A, RPL18A, RPL10A, RPLP0, RPL10, RPL17, RPL11, RPL13A
Column: pbio.3001682.s001.xlsx-Fig_3B-Ribosome-L; pbio.3001682.s001.xlsx-Fig_S7C-Ribosome_L
Caption: **S1 Data**  Values for several bar charts and figures in the manuscript, including: Raw data for Figs 1A, 1B, 2H, 3B, 3C, 4A, 4B, 5D, 5E, 5H, 5I, 5J, S5A, S7A, S7C and S9A.(XLSX)  Click here for additional data file

Genes (34): RPS13, RPS15, RPS26, RPS17, RPS14, RPS10, RPS12, RPS3, RPS11, RPS25, RPS4Y2, RPS9, RPS16, RPS15A, RPS19, RPS27, RPS7, RPS21, RPS29, RPS4X, RPSA, RPS3A, RPS27A, RPS5, RPS24, RPS6, RPS2, RPS4Y1, RPS27L, RPS18, RPS28, RPS8, RPS20, RPS23
Column: pbio.3001682.s001.xlsx-Fig_3B-Ribosome-S; pbio.3001682.s001.xlsx-Fig_S7C-Ribosome-S

Genes (54): H2AC19, H2BC17, H4C14, H3-4, H3C7, H4C16, H4C5, H3C4, H2BC3, H4C9, H2BC18, H3C14, H2BC13, H2AC17, H3C6, H4C1, H2AC14, H2BC21, H3C8, H3C13, H2AC18, H2AC11, H3-7, H3C11, H2AC12, H2AC8, H4C8, H2AC20, H2AC6, H3C12, H3C1, H4C3, H4C11, H2AC7, H4C4, H2AC4, H2AC13, H3C3, H4C12, H4C15, H3C10, H3C15, H2AC25, H2BC9, H2BC11, H2BC5, H2AC21, H4C6, H2AC16, H2AC15, H2BC15, H3C2, H2BC12, H2AC1
Column: pbio.3001682.s001.xlsx-Fig_3C-Nucleosomes

Genes (23): UQCR11, GSTZ1, NDUFV2, NDUFAF3, NDUFA8, NDUFV1, NDUFA5, NDUFAB1, NDUFS7, ETFB, MDH2, NDUFAF5, COX11, LRPPRC, NDUFS6, IDH3B, NDUFC2, NDUFB7, NDUFAF4, NDUFAF6, SUCLG1, NDUFA7, UQCRFS1
Column: pbio.3001682.s001.xlsx-Fig_5I-Unnamed_1

Genes (26): ALDH2, HK2, PFKP, PDHB, DLD, ADH5, DLAT, ALDH1A3, TPI1, ACSS2, AKR1A1, GAPDH, ALDH1B1, ENO1, PDHA1, FBP1, LDHB, PGM1, PGM2, PFKL, HK1, GPI, ENO3, PGK1, ENO2, ALDH3A2
Column: pbio.3001682.s001.xlsx-Fig_5J-Unnamed_1

Genes (58): H2AC16, H3C7, H2BC13, H4C15, H2BC26, H2AC4, H2BC3, H3C2, H2AC1, H2BC14, H4C1, H3C8, H4C4, H2AC7, H3C4, H2AC13, H3-4, H2AC12, H2BC15, H2BC5, H3C3, H2AC8, H2BC12, H4C9, H3C14, H2AC17, H4C8, H2AC15, H4C16, H3-7, H3C10, H2BC21, H3C11, H2AC18, H2AC6, H4C14, H2AC14, H4C2, H4C12, H3C12, H2AC21, H2AC20, H2BC9, H4C5, H2BC11, H3C13, H3C1, H3C6, H4C13, H4C11, H4C6, H3C15, H4C3, H2AC25, H2AC11, H2AC19, H2BC18, H2BC17
Column: pbio.3001682.s001.xlsx-Fig_S7C-Nucleosome

Paper: PMC9246109 (part 9 of 9)
